Paper: PMC4282109
Source: Rummagene, which extracts columns of genes from supplementary tables. Genes are given as human symbols even where the study used another organism, and not in the table's order.

Column: bit0112-0141.nxml--Gene_symbol
Caption: Average IC50 values in µmol/L for CCI activity against a panel of Ser/Thr kinases in vitroCDK4CDK6Mps1PIM1FLT3CDK9PKRStk33JAK3ALKmTORTyk-2PI3K alphaCDK2JAK2JAK1TBK1IKK (3IKKEPKA alphaIGF-1RSrc
Genes (13): ALK CDK2 CDK4 CDK6 CDK9 EIF2AK2 FLT3 IKBKE JAK1 JAK2 JAK3 PIM1 TBK1
